Source: Rummagene, which extracts columns of genes from supplementary tables. Genes are given as human symbols even where the study used another organism, and not in the table's order.

Genes (1390): IMMT, SRP54, RBM24, FASTKD2, EIF4G2, DST, NOSIP, SMG1, MEX3A, SYNE2, EIF5B, PDS5A, CNOT12, ST13, CSTF3, FUBP1, RSRC2, ZC3H11A, SEPTIN11, MRPL11, EEF1A1, CNN2, FBN1, DDX54, DDX10, PA2G4, AFDN, H1-3, LARP7, SNRPA1, CDK13, TFB2M, MKRN3, EEF2, ATXN2, SRP14, EDF1, DUSP9, MRPS9, NXF1, HNRNPM, MRPL27, SPTAN1, BAG4, SLC3A2, CHD2, UTP23, SHFL, ANXA7, MARK2, DZIP3, SRSF9, FKBP2, TLN1, PTBP2, BLTP2, ISG20L2, NCBP1, RPS3A, RPS19BP1, MRPL40, HSP90AB1, NAA15, NVL, LGALS3, EZR, EIF5, TMPO, RBM10, USP42, RPL5, SYF2, SPTBN5, HELZ, UNK, DHX34, RBM38, PPID, SNRPB, ENSA, ZCRB1, MTRF1, ZCCHC17, MYO5A, MCAT, CARHSP1, POP7, FAM120C, PTPN12, STRAP, HNRNPA1, GANAB, SNRPD3, IDH2, PIN4, SREK1, SF3B2, TUT4, USP10, EBNA1BP2, SUMO1, GTPBP4, MYH9, HLTF, CYCS, MDH1, GAR1, PARP12, ARL6IP4, ARPC1B, OGN, RBM19, RRP1, BMS1, PSIP1, TRIP6, MRPS10, ASCC3, RBM33, PSMA4, EIF3C, SUCLG1, DHX30, DIDO1, RPS12, NOP9, TCEA1, ZNF622, PDAP1, RPL38, PRMT1, FXR1, PAIP1, CPEB3, C12orf43, YTHDF3, RAMAC, YWHAB, SF3A3, ELAC2, DDX42, PTMA, PSMB1, H4C15, MAPRE1, CORO1A, RBM15, BZW1, PDIA3, TCF20, DHX9, RPL31, AFF4, PATZ1, RACK1, MRPL44, DAZAP1, HNRNPA3, CFAP20, GCN1, TENT4B, RPL26, LDHB, WDR75, DNAJB12, ZFP36L1, NAA50, PHF3, PDIA2, PRRC2B, SBDS, MRPL3, RBMS1, DBT, SNIP1, DHX8, DEK, NCBP3, TMA16, RPS28, TRA2A, XPO5, RPSA, HUWE1, FBRSL1, YWHAE, FBL, LDHA, RPS16, SRPRB, PURB, LSM2, ZC3HAV1, RPS9, CKAP4, QKI, TSLIG3A, CTTN, FKBP3, RPL13A, AKAP1, MAT1A, RBBP5, IGF2BP2, HNRNPL, DDX31, TACO1, PEF1, RRBP1, RBM23, DCAF13, AHNAK, ESF1, AKAP8L, PRPF3, ADD1, BST2, ACAT1, API5, FRG1, MRPL16, ERH, RADX, RAVER2, NLRP11, TRIM28, WDR3, SAMD4A, DDX6, HSPD1, TXNDC5, S100A4, VIM, CEP43, RBM6, LEPR, CALD1, NUCLEOLIN, KRT18, DARS2, TRA2B, ETF1, SYNE1, SNTB2, POU5F1, TMED10, H1-4, CADM1, CPEB4, TSFM, WDR36, NARS1, EXOSC9, MRPS26, HOXB6, ZNF385A, RPS4X, CCDC124, TKT, GSTP1, ALDH18A1, LRRC47, KTN1, FN1, EPB41L2, ANK3, DDX21, IFIT5, VIL1, MEX3C, SECISBP2L, PEG10, RPL21, CSNK1E, PCBP3, ATXN2L, PRRC2C, UBE2N, GPATCH8, TSR1, MRPS12, EIF4H, EXOSC2, CISD1, SNRPD2, TAF15, NBPF10, DYNC1I2, ZFP36L2, ANP32B, LGALS1, ADD3, DDX23, SNRNP70, FCF1, YWHAG, UBAP2L, RPS25, PRDX1, SLC25A48, ZNF598, ALDOA, GOT2, RIDA, APOB, HARS2, NOL6, TASOR, CS, RBM22, DDX1, PYM1, NOL12, MAGOHB, ZC3H10, DYNC2H1, NSUN2, STXBP1, ZC3H8, SAP30BP, RPS27L, NCOA5, RPL22, RTF1, NDRG2, EBP, ASS1, GRN, NELFE, CAST, LTA4H, MRPL34, ALKBH5, SORBS1, CALR, TOP2A, CCT2, YTHDF1, SDAD1, CPNE3, BRD2, SRBD1, CDK11B, HSD17B10, CLK3, MRPL41, SARS2, XRN2, HNRNPR, MRPL20, BASP1, EML4, RPL29, S100A16, UBQLN1, CCDC86, PABPC1, SRSF6, LARP1, RBM12B, RBM15B, FUBP3, PARP1, PUF60, SUGP1, CHCHD1, MARF1, MRPS5, MRPS18A, GAS2, C4BPA, TIA1, RRP12, ARF1, SSRP1, ILF2, UTP20, EIF3A, RPGR, EPS8L3, NAT10, HMGN2, RPL36, ACO1, PAICS, NAP1L1, DIAPH1, ALYREF, PCDHGA9, APOBEC3F, TENT5A, SCAF8, RPS14, DYNC1H1, PDLIM5, FASTKD4, PDCD6IP, SNRPG, DBR1, DARS1, GNE, GOLGA4, GPR161, TRMT2A, PUM3, PHF5A, GRB2, MYO18A, FAU, GGCT, PRPF8, DUS3L, CSTF2, DIMT1, FASTKD1, DNAJC21, SEC62, NOLC1, NOL10, CCDC9, JUN, FTSJ3, RSL1D1, NUDT16L1, MAP2, SNTB1, RBM8A, LSM6, GRWD1, ZCCHC3, RPS15A, HADH, NDRG1, SUMO2, TAGLN2, LSM14B, SPTBN1, MRPL1, ACAA2, RPS5, EIF2S2, HNRNPUL1, PRR3, DDX3X, AQR, ALDH7A1, TCOF1, GMPR2, FNDC3A, EPB41, RPL15, DCLRE1C, RPS20, GEMIN5, MDC1, RPP25, RPS27, MRM1, TNS1, RPS24, SUPT16H, SART3, RBM42, SNRPA, FASN, DDX39A, MFAP1, CDC5L, RRP1B, PTCD2, HNRNPH2, DNTTIP2, CCT3, HSPA1A, GP2, PRKRA, RPL12, TPD52L2, BTF3, RBM3, FKBP4, CHD3, CCDC59, TNRC6A, HADHB, YBX2, TBL2, TRUB2, RRP36, LSM4, XRCC5, AARS1, HNRNPDL, DDX51, H4C4, MRPS14, MRM3, STAU1, CHMP4B, PAWR, PMS1, MMAA, BICC1, SRSF2, IPO4, RPL11, SCAMP3, PABPC1L, RBM25, MRPS21, UBE2L3, DYNC1LI1, MAPT, RPS7, FADS2, PUS7, MAP4, MRPS23, RAN, MRPL21, CPEB2, FAM32A, ZNF768, TSLIG3B, NOA1, C14orf93, EIF4B, GSPT1, CAVIN1, SSR1, KHDRBS1, METAP2, MEX3D, ANXA11, NOC3L, NME1, TRAP1, NMT1, DDX46, BRIX1, SF3B1, FASTKD5, H4C8, HEATR1, PGRMC1, SF3B6, USO1, CSRP1, PPIB, STRBP, PFN1, SLC16A3, ALDOC, PSMD4, NKRF, U2SURP, CEBPZ, MRPL57, RBMXL1, AFP, TEFM, MEX3B, GIGYF2, RPRD1B, TARS1, RPL10A, FNDC3B, HNRNPA2B1, SRP72, IMP3, ARHGEF2, PCBP2, RBM27, SSB, UTP25, MRPL2, ATP5F1A, TMA7, NTPCR, MYH14, SLTM, WDR46, RNF10, HELZ2, RBM26, ADARB2, HDAC2, MTO1, CD44, SRP19, NSFL1C, PTBP3, CIRBP, RPL7A, RPS23, MKI67, RDX, NOP2, RCC2, EIF1AX, DHX29, LASP1, RPS17, SRPK1, IFI16, MRPL4, DHX16, UTP11, EFTUD2, EIF4ENIF1, MRPS15, ELAVL3, MAP3K20, AHCYL2, ACTN4, EIF4E, PRRC2A, EIF4A2, SRRM2, NCBP2, LARP4B, DUSP14, CCDC9B, DDX41, PPIL4, NDUFV3, H1-0, USP36, KMT2C, MACROH2A1, ARHGEF1, CHERP, NOP58, TDRD3, COA6, CAT, H4C6, CFAP65, HMGB2, MSN, ZC3H13, MTHFD1, RBM34, SF1, ZCCHC24, CNOT4, SARNP, SMNDC1, RPS21, SND1, TAGLN, MRPL13, IBA57, HNRNPH3, METTL8, PHGDH, DCTN2, ACO2, NOP16, PRDX3, EIF4E2, MKRN1, DCN, SRSF12, RPS11, CDV3, MRPL37, GRSF1, PPIG, EPRS1, ROR2, AKAP8, SELENOH, UTP4, SON, PAFAH1B3, POP1, TECR, HERC5, PRPF38A, ZNFX1, NFX1, DDX60L, PNN, PRPF40A, SRSF1, UTP15, CDC42EP4, RBFOX2, AKAP17A, CPSF4, TRNAU1AP, CACYBP, HNRNPC, SAMD4B, CLTC, ATP5F1B, DNAJC2, OLA1, ZNF106, CMSS1, SEC61A1, HNRNPA1L2, EEF1G, MTIF2, GSPT2, CSTF2T, PPRC1, RTCB, RPL35, RTN4, RWDD4, NPM3, PDIA4, PEBP1, XIRP1, BCCIP, RRS1, PPAN, RPS27A, DLAT, HNRNPH1, GOLGB1, TBCA, CCT6A, TUFM, GTPBP1, UBA1, POLR2B, PRPF31, MRTO4, HSP90B1, RPS19, PHF10, SLBP, DDX17, RPL37, C19orf47, SCAMP2, TCP1, BUD13, SUPT5H, C1orf35, PRPF38B, CGN, LBR, PUM2, RPL6, YTHDF2, ZC3H7A, KNOP1, C11orf68, RNH1, SRSF8, MATR3, IREB2, ALDH6A1, VCP, DDX5, ZCCHC8, DNM1, ZNF579, H4C1, PLA2G1B, AGO2, G3BP2, TIAL1, DDX56, AGO1, TNPO1, APEX1, CSTB, FSAF1, GLRX3, PPIA, H4C12, RBM14, EXOSC10, MRPS31, URB1, GFM1, SECISBP2, RPL18A, DHX57, RBPMS, NGDN, RPS26, ANKHD1, HMGB3, RBM4, SRPK2, MRPL45, CASC3, TUT7, EDC4, CTNND1, ELAVL2, LYAR, MTREX, STAU2, DDX28, CPSF7, R3HDM1, RPS18, MRPS11, CHGA, MKRN2, RBMX, AGO3, HTATSF1, SNW1, WDR43, CCDC137, H1-2, TRMT10C, CSE1L, S100A9, PCDH20, HIBADH, CPLX2, SRSF4, ILF3, EIF3H, HMGA1, RTCA, SRP68, PABPN1, NAP1L4, DDX18, FLNA, RBM7, MRPL15, RPS3, UPF3B, ISY1, RPL23A, PARK7, RPRD2, CWC15, PTDSS1, PKN2, GNL3L, MCRIP2, MRPS7, RPL28, UPF1, CELF2, SNRPC, AIMP1, SAP18, NIP7, KIF1C, PCBP4, LSM1, HNRNPK, H1-5, LUC7L3, YLPM1, NPM1, CLASP2, H1-10, H4C2, TNRC6B, P2RX7, RTRAF, TFRC, ERP29, CNOT1, MRPL42, ZFP36, MRPL19, STIP1, PRPF6, UBE2M, SPEN, STX7, PPIF, CRYAB, RPUSD2, NOVA2, FEN1, RPLP2, RPF2, DNAJC1, LSM14A, SMC1A, DDX52, ABCE1, NOL8, LARP4, RBM12, U2AF1, CRNKL1, ADAR, FDPS, ROCK2, MBNL3, ATP2A2, SFPQ, LRPPRC, LAS1L, MTCL1, PABPC4, NSA2, STK10, ABCF1, CNN1, YBX3, SCG3, CCAR1, PSPC1, ZNF638, BZW2, EIF4A3, ERAL1, ELOF1, MRPS24, LSM8, DUT, RPL18, EIF3D, RPL14, COPB1, DSP, CSDE1, YBX1, PRKDC, HABP4, PNPT1, ADK, ABT1, PUM1, MRPL51, RPL27, ANP32A, SSBP1, NIFK, FIP1L1, YARS1, SEPTIN7, TES, FAM50A, RBM4B, RRP7A, URB2, PKM, ZC3H7B, PPIE, LSM3, PUS1, THRAP3, MRPL39, RPS2, SRFBP1, ALG13, SERPINH1, TPT1, MYBBP1A, HSPE1, NAF1, SAFB, RBM39, LUC7L2, TRMT1L, RPLP0, PURA, ZNF207, NUCKS1, EMG1, IGF2BP3, SEC31A, MAK16, A1CF, SRSF5, RPL32, CNDP2, ZC3H15, DCD, PARN, OASL, IFIT2, ELAPOR1, CHCHD3, MSI2, ATP1A1, DKC1, RSL24D1, SLC25A5, FXR2, IPO5, PCBP1, TRMT10A, MEPCE, RC3H2, RBMX2, HNRNPD, FARSB, CDKN2A, HSPA9, MGST1, PRP4K, MTPAP, LRP1, MTHFSD, GNL3, MDH2, DROSHA, RPS15, MBNL1, SCAF11, CC2D1B, HNRNPCL1, RPL3, SEC63, TWF2, NUFIP2, EIF2AK2, ACIN1, THUMPD1, MRPL14, RPL19, WBP11, P4HB, SRSF7, EIF4G3, NDRG4, C2orf15, HNRNPAB, RBM5, CCT4, POLRMT, ZFC3H1, RPS13, BYSL, UBE2O, MRPL9, UBE2I, PC, LMNA, SLC25A11, ZRANB2, SUCO, HNRNPF, R3HDM2, SNRNP40, YWHAZ, ZCCHC9, TOP3B, RPL8, FASTKD3, PTPN1, SORBS2, LAMA2, PES1, UTP14A, EIF2D, ZCCHC7, C1orf52, DDX24, SLIRP, PWP2, POLR1G, MRPS18C, DUSP11, SUB1, MRPL43, REXO4, DDX50, CTNNA1, RPN1, REPIN1, STX18, FMR1, ZNF346, SRSF11, PELP1, TRMT6, U2AF2, RIF1, RPL23, EXOSC6, MPHOSPH10, RBM47, CRKL, KDM5A, DDX49, RPF1, FUS, HNRNPA0, MANF, HMGB1, MAGOH, PNISR, APEH, NOVA1, HNRNPLL, RPL4, CISD2, GTF2E2, HNRNPUL2, MRPL22, RPL7L1, RBBP6, G3BP1, PPP1R10, PTCD3, RBM14-RBM4, GPATCH4, PRKAR2A, NOM1, SPAG9, DHX38, NOP14, NOP56, WDR33, RRP9, RBM45, ANXA2, KHSRP, SUPT6H, RPL24, ERI3, HDGF, ESRP2, CCAR2, MRPS35, KPNA2, PPP1CC, SRRT, PPHLN1, BAZ1B, RPL36A, ZYX, RPS10, MRPL28, SYNCRIP, DMGDH, DRC9, RPP25L, TRIM25, TRIM56, POLR2A, TRUB1, LMF2, PCNP, MRPS28, RRP15, NONO, FKBP1A, COL14A1, RPL27A, NSUN5, NUSAP1, DHX36, UBTF, EIF3B, SF3A2, LUC7L, ZNF326, CDC40, XRCC6, RPL37A, DDX43, NUP42, CHLSN, SF3B4, PTCD1, SCAF4, MRPL24, PTRH1, PLEC, TRMT1, TCERG1, RPS8, GTF2F1, ANKRD17, PDCD11, DBI, YTHDC1, FLYWCH2, ARCN1, MOV10, NQO1, RARS2, SNRPD1, TMEM214, HSPA8, TARDBP, PABPC4L, PHF6, PURG, UBC, PTBP1, METTL16, BOP1, TRIM71, SRRM1, CCDC47, RNPS1, KRI1, CLNS1A, PCSK9, RBM20, DDX39B, RBMS3, NSF, LIN28B, FAM120A, NOC2L, ELOA, ZC3H18, DLD, RPL13, RPUSD3, NDUFS6, MRPL54, HLA-A, CNBP, CNOT9, ELAVL1, HSPB1, CNN3, NOL11, KCTD12, AATF, CAND1, RPL35A, APOBEC3C, XRN1, EIF3L, LLPH, MAT2A, HDLBP, FYTTD1, RPL17-C18orf32, TMEM263, EIF3G, DDX55, FSCN1, RBMS2, RPS6, KRR1, NOP53, PNO1, HSPA5, DDX27, NGRN, TMSB4X, SPOUT1, DHX15, UTP18, SRPRA, RRP8, TSNAX, NOC4L, TOP1, TPR, HNRNPU, POLDIP3, SAMSN1, CELF1, OTUD4, HSP90AA1, EIF2S1, DHCR7, SEC61B, ZFR, NMD3, TFB1M, PSMC1, COPG1, MRPL32, EIF4A1, H4C13, RIMS1, LIMA1, GDI2, CACTIN, SNU13, PSMC2, UBFD1, SPATS2L, IGF2BP1, F11R, SUGP2, CPSF6, UTP3, SAFB2, NOL7, EIF3I, MRPS30, DNAJA1, EIF1B, RPL17, RANBP2, DAP3, MAZ, HSPA1B, NUDT21, CCDC43, SPATS2, SRSF3, FARSA, MRPL10, SNRPF, GNL2, RPP30, EIF1, SNRNP200, RC3H1, SRSF10, CAPRIN1, MTERF1, BCLAF1, CFL1, RPL10, KPNB1, MTDH, EIF4G1, DDX19A, RALYL, NKAP, RBM28, HMGN5, MSI1, EIF5A, ENO1, RCC1L, SUPV3L1, MACF1, ZC3H4, RPL7, LRRC59, YTHDC2, VIRMA, MECP2, ZMAT3, KHDRBS3, UBAP2, MYEF2, CXXC5, RPL30, LIN7C, SEC23IP, EIF3J, RP9, YAP1, DDX47, TPX2, EWSR1, NHP2, TFAM, DBNL, FLNB, ATP5F1C, WDR6, UCHL5, RALY, RPUSD4, DHX33, APOBEC3B, ZC3H14, ADARB1, IDH1, TXN, PATL1, CHTOP, GTPBP10, CSTF1, NKTR, H4C5, NSRP1, MBNL2, HOOK1, LARP1B, YARS2, BUD23, SERBP1, SART1, SURF6, CANX, KYAT3, MAP1B, FAM133B, HEATR6, TBL3, RAVER1, EIF3E, EPPK1, SF3A1
Column: Table1.XLSX-S6-Unnamed_1; Table1.XLSX-S7-Unnamed_1
Caption: Click here for additional data file

Genes (125): SNRNP200, EFTUD2, IMP3, WDR46, CTNNB1, WDR75, U2AF2, FUBP1, RPS11, RBM23, EMG1, RPS15A, RPS24, LARP4B, NOL6, DCAF13, NAT10, RPS6, LUC7L2, RPS23, TCERG1, MSH6, UBR1, SF3B2, SAMM50, CDC5L, YWHAB, RB1, MAP2K7, XRCC5, RRP7A, GRB2, UTP14A, HEATR1, DDX46, CTNNA1, HMGB1, SNU13, RPL10, TBL3, SNRPB, SF3B1, YWHAZ, RAN, DNTTIP2, PRPF8, THUMPD1, YTHDF2, WDR43, ADD1, SRRT, PKM, ACVR1B, FEN1, RTCA, PCBP1, NOP14, PRPF3, RSL1D1, PDCD11, SNRPD1, RPS5, CTNND1, CHD3, UPF1, PNO1, RPS13, RBM3, GNAS, RBM10, WDR36, NCAPD3, SF3A3, CWC15, UTP11, RPS4X, PHF10, SIN3A, UTP4, FBXW7, RBMX2, UTP15, RPS7, NOC4L, LARP4, SRPK1, UTP20, SYNCRIP, CDC27, FCF1, SNTB1, IMMT, NOP56, BMS1, CDC40, NOL10, HNRNPR, RPS9, RBMXL1, PRMT1, RPS28, HDAC2, CRNKL1, BRAF, FLNA, ALYREF, UBE2N, WDR3, PPP1CC, NIFK, NGDN, RPS14, DIAPH1, RBM12, SNRPD2, RPS10, TP53, RPS8, NOP58, UBC, MOV10, AFDN, MARK2, ROCK2, PWP2
Column: Table1.XLSX-S10-Supplementary_Table_10_STRING_interactions_between_RNA-binding_proteins_and_COREAD_proteins_experimental_data_and_databases_interaction_score_0_9
Caption: Click here for additional data file

Genes (75): SUPT16H, RPS27A, FBL, DMD, EIF4H, TP53, ATM, MTCL1, MRPS11, ARID1A, PYM1, ADD2, PCBP1, CDH1, ALYREF, DAZAP1, PABPC1L, UTP18, APC, HNRNPU, NUCLEOLIN, MRPS7, MRPS10, LUC7L, AQR, CDC5L, SF3A1, FKBP1A, SMAD4, HARS2, CHCHD3, BUD13, TCERG1, MPHOSPH10, MFAP1, USP5, SIN3A, RB1, UTP3, YWHAE, SNRPG, CTNNA1, ERBB3, RRP9, DIAPH1, PRPF38A, NAT10, BYSL, BRAF, SF3B6, SF3A2, SPTBN1, POP1, NRAS, SYNCRIP, MOV10, CSE1L, MSH6, SNRNP40, NCBP1, SEPTIN11, RANBP9, SNW1, RBM39, CHD4, RBM22, KRR1, HSPA8, RPS16, SF3B4, SNRPD3, SAMM50, HSPB1, ADK, SNRPA1
Column: Table1.XLSX-S10-Unnamed_1
Caption: Click here for additional data file

Genes (608): ZC3H14, GRSF1, LRPPRC, SRP72, TRMT10C, SLC25A5, HSPA1A, RBM8A, NDUFS6, KPNA2, DDX46, NSFL1C, CCT4, DDX41, ASCC3, PCNP, TDRD3, SRPK1, NOL11, MRM1, THUMPD1, ST13, PNPT1, RNPS1, MRPL45, SEC62, TFB2M, XRN2, ZNF326, CCT2, CCDC43, SNRPA, SNRNP40, SYNE1, RNF10, SRP19, FASN, EEF2, STAU1, RPS4X, PSPC1, NUCKS1, RNH1, DEK, SLIRP, SCAF4, MRPL10, RBM24, ZNF638, TOP1, CARHSP1, DBT, CSDE1, MEX3B, FIP1L1, PARN, ZRANB2, RBM28, SREK1, DIDO1, GDI2, DDX17, MTDH, SRSF8, CCDC124, DUT, ZYX, MRPL37, YTHDC1, HIBADH, TRIP6, CRYAB, TXN, TRIM56, TACO1, GOLGA4, SF3B6, GNL3L, DYNC1H1, URB1, RBM6, MRPS7, ACAT1, TKT, TCEA1, TMSB4X, SON, MRM3, NCBP2, AKAP17A, SRPRB, PSMC1, ILF2, SRSF4, CWC15, S100A16, FKBP2, SNRPB, SCAF11, SLTM, CHCHD3, RBM5, CPSF6, RBMX2, LBR, EIF3I, LYAR, FKBP3, DHX33, FBL, TRIM25, NOVA2, GAR1, TSNAX, FAM50A, SRSF7, ESF1, HNRNPR, MRPL16, ANXA2, U2SURP, SNIP1, DCN, RBM14, SPAG9, RPL17, RBM42, RSRC2, RBM39, EFTUD2, ERP29, SRSF11, COPG1, EEF1G, PABPC4, EDC4, RBMXL1, CCT6A, SNRNP70, SRFBP1, SLC16A3, BST2, KPNB1, PUF60, TCERG1, USP10, TARDBP, RBPMS, GOLGB1, RBM7, EPB41L2, TPT1, DCD, SSB, MRPS26, NDRG2, CSTF1, RIDA, EWSR1, RBM47, NOP58, TEFM, MRPS10, ANP32B, ENO1, SARNP, PELP1, IFI16, ATP5F1B, GFM1, SRRM1, XPO5, CTTN, HNRNPA3, RBM3, TECR, UCHL5, NVL, PURG, GTF2F1, NELFE, ELAVL2, VCP, GANAB, PDLIM5, BYSL, SPEN, RAVER1, RTCB, PRKDC, UBAP2, BCLAF1, EML4, RBM15, EIF4G3, DAZAP1, IDH1, NAT10, RAMAC, UPF1, MYH14, SUPV3L1, FKBP4, C19orf47, GCN1, TAF15, PES1, ZNF768, CTNND1, GSTP1, PLEC, SCAMP2, HNRNPUL1, SF3A1, DHX30, GP2, SPTBN1, ZC3H15, ANP32A, XRCC6, MPHOSPH10, PPHLN1, PGRMC1, TBCA, STX18, LTA4H, EXOSC10, PHF10, S100A4, PLA2G1B, PRPF6, SECISBP2L, SYNE2, SEC31A, SEPTIN11, SRSF5, MAP4, KHDRBS1, UBC, ADAR, BASP1, RBM12, FKBP1A, PFN1, SYF2, ADD3, TPX2, MRPS35, QKI, HTATSF1, FARSB, BZW2, RC3H2, CDKN2A, TRMT1, TUT7, MATR3, STIP1, XIRP1, TRAP1, ACO2, HNRNPF, TCF20, DCTN2, MRPS9, EIF5, SEC23IP, NDUFV3, RPS28, MRPL1, HNRNPDL, MAT1A, IDH2, CDV3, PARP1, DARS2, MYO18A, KTN1, UBE2M, MRPS15, RBM19, SPTAN1, NMT1, MSN, SART1, MKRN2, STRAP, DDX3X, TRMT2A, GOT2, MRPL20, FXR2, UPF3B, SUGP1, PABPN1, TUT4, CCAR1, LUC7L, SSRP1, SYNCRIP, UTP11, MDC1, DRC9, LAS1L, SNRPA1, SUCO, NCBP1, PRMT1, MSI1, CELF1, SUGP2, TBL3, UBE2I, HOOK1, SCAF8, ASS1, HNRNPC, ZC3H18, RPF2, ACTN4, SRSF12, SNRPD1, UBE2L3, ALDOA, NSUN2, FTSJ3, ROCK2, MAPRE1, WDR33, ANK3, TRA2B, ATXN2, C4BPA, TPD52L2, ACO1, HNRNPH1, CS, FUBP1, BUD13, SSBP1, DBR1, ALYREF, ATP2A2, PTBP1, AKAP8L, SEC63, TFAM, STX7, SUPT5H, CNOT12, NOP2, ZC3H4, S100A9, ZFR, SURF6, NME1, MMAA, CAST, ARHGEF1, SCG3, PYM1, SPOUT1, RPL32, MTREX, LGALS1, IGF2BP1, UBAP2L, ADD1, RIF1, SLC3A2, PRDX3, TFRC, KHSRP, HNRNPU, PHGDH, RTRAF, EIF3A, AKAP8, LRRC47, MDH2, WDR36, TNS1, SEC61B, SUB1, GNL3, HMGN2, LIN28B, TSR1, SUPT16H, SSR1, HSP90B1, NXF1, DDX1, SRSF2, SRP68, CALR, EZR, SUPT6H, SNRPD3, HADHB, BAZ1B, PPP1R10, DHX16, RPF1, G3BP1, SECISBP2, SEPTIN7, TRMT6, FAU, NOL7, SLC25A11, ERAL1, RCC1L, HNRNPA2B1, MRPS11, SORBS1, RANBP2, SF3B2, ZMAT3, KYAT3, HNRNPD, HDAC2, UTP18, PTCD3, SHFL, ACIN1, NOP56, SRSF9, U2AF2, RCC2, CADM1, TAGLN2, RWDD4, DLAT, DSP, EMG1, DYNC1I2, SND1, SF3B4, RSL24D1, CSE1L, SRSF1, RSL1D1, HDGF, SRSF3, SF3B1, MBNL3, THRAP3, PRPF31, NCBP3, FARSA, PSMC2, HSPA9, RBM22, DBNL, TCOF1, FEN1, HERC5, EIF4ENIF1, SART3, LRRC59, SRPK2, YBX2, F11R, REPIN1, RTF1, YWHAB, HNRNPL, SRBD1, NOLC1, TNPO1, MYO5A, TOP2A, STRBP, CISD1, MEPCE, NSF, ZNF207, NIP7, PEG10, PSMA4, MRPS23, SNW1, CHD2, RBMX, SF3A2, SF3A3, DLD, SAFB, RPLP0, HABP4, NOL6, DDX49, UBE2N, FN1, TRUB1, EIF2S1, TFB1M, RALY, TMED10, PDIA4, IGF2BP3, SRSF6, RBM45, SUMO1, DUSP9, NSRP1, DDX39B, EPB41, HNRNPUL2, DMGDH, EIF4A3, CYCS, SRRT, MRPL41, PSMB1, PSMD4, PPIG, CCDC86, RPRD1B, HNRNPH2, CDC5L, RPS3A, NKAP, EIF3C, RBM25, CCAR2, CCDC9, RPS27A, HNRNPK, MBNL1, MRPL15, LSM2, SAP30BP, MYEF2, TCP1, DHX9, SF1, AIMP1, CSTF2, TNRC6A, EIF4E, ANXA11, FYTTD1, NQO1, DNTTIP2, SPTBN5, IGF2BP2, UBQLN1, PRPF8, SFPQ, PDS5A, IMMT, MRPL57, STAU2, CSTF3, TSLIG3B, ARPC1B, NIFK, HNRNPM, TLN1, FASTKD4, TPR, FLNB, PA2G4, SNRNP200, SUMO2, MAP2, SMC1A, TNRC6B, METAP2, UBTF, ZCCHC8, SNRPG, UBA1, FSAF1, MYBBP1A, PHF5A, SAP18, CPSF7, FSCN1, LAMA2, U2AF1, HNRNPA1, SLBP, ATP5F1A, SERBP1, SARS2, SERPINH1, ALDH6A1, RBMS2, SMG1, TMPO, ZFC3H1, RC3H1, EEF1A1, DDX43, TES, FBRSL1, SBDS, MYH9, SNRPC, MRPL28, AKAP1, CHMP4B, LUC7L3, ISY1, RIMS1
Column: Table1.XLSX-S11-Suplemmentary_Table_11_RBPs_protein_level_in_normal_and_colon_tumoral_samples; Table1.XLSX-S11-Unnamed_1
Caption: Click here for additional data file

Genes (608): CPSF6, PRKDC, PC, KHDRBS1, SSRP1, FBRSL1, VCP, TRAP1, CCT6A, NOL11, ACIN1, ANXA11, RIDA, IDH1, YBX2, ATP2A2, SCG3, SCAF4, SRPRB, SND1, SNRPD1, NOP58, SNRPA, PUS7, ASS1, MMAA, HDGF, URB1, AKAP17A, NVL, DDX43, SPTAN1, MBNL3, SAP30BP, HIBADH, CSTF2, ATP5F1B, DDX49, CWC15, CTNND1, FIP1L1, PTCD3, RBPMS, SORBS1, MRPL20, RTRAF, CCT2, DNTTIP2, SRSF9, SNRPD3, CALR, RBM7, SSR1, S100A4, PRPF38B, DHX30, DDX3X, KPNA2, PEG10, MRPL45, SRP68, BZW2, SREK1, SEC63, CSDE1, PCNP, IMMT, SNRNP70, CDV3, NOP2, CPSF7, NOVA2, MBNL1, RBMX2, HDAC2, FBL, MRPL28, FARSB, RPS16, HNRNPM, MRPS10, ZCCHC8, SPTBN5, RWDD4, CNOT12, RRP1, SCAMP2, ZRANB2, SPAG9, SEPTIN7, PRP4K, RPS23, MRPS11, ACO1, MAP2, BCLAF1, UBC, DDX41, CTTN, EIF4G3, EMG1, TPR, GAR1, LRRC59, SRRT, SRSF8, SEC31A, EIF5, BASP1, SF3B6, IGF2BP3, RTCB, SPEN, RPS20, NXF1, MTDH, PPRC1, PLA2G1B, SF3A2, RPL17, MKRN2, RPS4X, SERPINH1, PHF3, RBM3, AKAP8, PARN, CCT4, RIF1, MATR3, RPRD1B, ELAVL2, SRP54, NUCKS1, RPF2, PHF10, RBM47, UBQLN1, RRP8, PPIE, EFTUD2, SUPT5H, GANAB, DYNC1H1, F11R, MAPRE1, PHGDH, ZYX, USP10, MRPS26, NCBP1, CDKN2A, CS, EXOSC10, NSF, HOOK1, PRRC2C, SUMO2, DMGDH, DBR1, RBM45, SRSF12, NQO1, RBM8A, SNRNP40, RBM26, ACO2, SRSF1, SART1, STX7, SRRM2, WDR36, SF3A1, ZNF768, PTCD2, SLC25A11, ZNF326, BUD13, HNRNPC, PRPF40A, RBM5, NOLC1, FLNB, PPID, SLC16A3, FARSA, THRAP3, RPL6, RIMS1, SRSF5, MRPS7, LYAR, PSMD4, PNN, ANP32A, U2AF2, RBM25, RPS12, SRSF7, TARDBP, EIF4A3, HNRNPUL2, DDX39B, EDC4, MRPL10, STIP1, NIP7, SARS2, RPS9, SLC3A2, SUGP2, G3BP1, GFM1, JUN, GTF2F1, DEK, RPS21, ZC3H18, GOT2, FSAF1, RPSA, MRPL16, GOLGB1, RPL35, EIF4ENIF1, SLC25A5, WDR33, RBM39, RSL24D1, ATXN2, DIDO1, SRPK2, SRFBP1, ANK3, ALDH6A1, RBM42, RPF1, HTATSF1, ANP32B, TOP1, RAMAC, BAZ1B, MYO18A, NOP56, RPS27A, ACAT1, SRPK1, LRPPRC, PSMC1, DDX1, SMG1, CHMP4B, ZFR, CSTF1, MRPS15, CAST, EIF3I, DCN, RNPS1, RPL37A, KTN1, FUBP1, RSRC2, ERAL1, MRPL1, SFPQ, DLAT, SAMD4B, HMGN2, RRP7A, XRCC6, FYTTD1, SNRPG, LBR, S100A9, RPS25, SUPV3L1, AIMP1, LAMA2, RPS17, LTA4H, CCAR2, CRYAB, SAFB, MDH2, RPLP0, SART3, MEPCE, MSN, EIF3C, SLTM, EEF1G, CISD1, SF3B1, LUC7L3, DARS2, NCBP2, SMC1A, RPUSD2, ILF2, SSB, ZC3H14, TLN1, LUC7L, PUS1, RBM19, EWSR1, NKAP, ZC3H4, DRC9, PSPC1, FKBP3, TMSB4X, PELP1, PSMB1, CSTF3, TACO1, RPL32, TFRC, ZNF638, NSUN2, TRA2B, MRPS9, RPS28, SRSF11, SRP19, PURG, HNRNPK, IGF2BP2, EEF2, SERBP1, DCTN2, RPS2, ST13, MRM1, PHF5A, SLIRP, EIF4E, PYM1, RPP30, SYNCRIP, SPTBN1, DDX17, ADD3, SHFL, MYH9, RPUSD4, ANXA2, GNL3L, MAT1A, RBM20, TMED10, LSM2, CCDC9, KHSRP, PABPC4, ISY1, RBM24, PRPF8, DHX16, RBM15, PTBP1, MRPL57, PPIG, S100A16, SON, SRSF6, MEX3B, FN1, SRSF3, MYH14, GDI2, FASN, XIRP1, TKT, RPL7, HNRNPF, DUT, RPP25, PNISR, PFN1, PPP1R10, TECR, PUF60, ENO1, SYNE2, ACTN4, TSLIG3B, SRSF4, IGF2BP1, PRDX1, CCDC43, NDRG2, PLEC, XRN2, TCERG1, RBM28, MRPS35, LGALS1, NIFK, SLBP, PRPF3, PPIL4, AKAP1, ATP5F1A, RTF1, MTREX, SAMD4A, RPS6, MYBBP1A, SNRPB, ADAR, COPG1, FSCN1, SECISBP2, NOL7, HSPA9, RNH1, RANBP2, RPRD2, BYSL, MYEF2, TUT4, PNPT1, LRRC47, DDX46, RPLP2, SNW1, SCAF8, STAU1, SPOUT1, RSL1D1, FKBP2, DCD, NDUFV3, YTHDC1, SUMO1, PES1, MRPL15, MDC1, ARHGEF1, SAFB2, SUB1, ZC3H15, HADHB, NDUFS6, SNRPA1, KPNB1, GP2, RPS10, EPB41, TFAM, UBE2N, TMPO, RRS1, GNL3, HNRNPL, HNRNPA1, SRBD1, DUSP9, RBMXL1, UBTF, QKI, MRM3, EIF3A, ARPC1B, NELFE, CDC5L, MAP4, SF3A3, HNRNPH2, EML4, RALY, NSRP1, SF3B4, SBDS, ZMAT3, HERC5, CHCHD3, PABPN1, EEF1A1, METAP2, U2AF1, PDLIM5, CARHSP1, SEC61B, SF1, PDS5A, AKAP8L, FEN1, ALDOA, DBT, DHX9, HNRNPU, GCN1, SAMSN1, SEPTIN11, PRPF6, TXN, FXR2, PRDX3, DYNC1I2, TBL3, PRMT1, C19orf47, FAU, HNRNPDL, RBM12, RPS14, PA2G4, IFI16, HNRNPUL1, CYCS, ZNF207, RPS7, RPS18, SEC62, CADM1, RPL38, MSI1, SCAF11, PPHLN1, HSPA1A, DHX33, MRPS23, SRP72, PGRMC1, FKBP4, RBM6, CCDC86, NMT1, HNRNPH1, FAM50A, DLD, TOP2A, IDH2, NOL6, RNF10, HNRNPR, ERP29, PARP1, MPHOSPH10, SF3B2, C4BPA, CSE1L, RBM14, LIN28B, FTSJ3, CCDC124, RBMX, RBMS2, PSMC2, DSP, CCAR1, EIF2S1, EZR, ROCK2, SSBP1, SARNP, ZFC3H1, U2SURP, RBM22, HNRNPA2B1, SRSF2, PRPF31, PDIA4, LAS1L, SNRPC, KYAT3, GOLGA4, RPS3A, ADD1, TCOF1, NME1, GSTP1, DAZAP1, CHD2, RRP15, RBM4, MYO5A, SEC23IP, NCBP3, NSFL1C, RPS24, TPX2, HABP4, MRPL41, ASCC3, HSP90B1, SRRM1, TAF15, BST2, HNRNPA3, DBNL, ESF1, GRSF1, EPB41L2, RPL5, STAU2, PRKRA, MRPL37, HNRNPD, CELF1, XPO5, RAVER1, ALYREF, SUPT16H, PSMA4
Column: Table1.XLSX-S12-Suplemmentary_Table_12_RBPs_protein_level_in_normal_and_rectal_tumoral_samples; Table1.XLSX-S12-Unnamed_1
Caption: Click here for additional data file

Paper: PMC10293682 (part 3 of 4)
